Paper: PMC7856407
Source: Rummagene, which extracts columns of genes from supplementary tables. Genes are given as human symbols even where the study used another organism, and not in the table's order.

Column: DataSheet_1.docx-0-Genes
Caption: control groups were not significantly different so that the results have been shown in **Supplementary Information Fig. S4**  Click here for additional data file
Genes (12): ABCA13, ABCB1, ASNS, AXIN2, CD9, DKK1, EGFR, GAPDH, PDGFRB, RTKN2, SMAD7, VIM
